Paper: PMC12998310
Source: Rummagene, which extracts columns of genes from supplementary tables. Genes are given as human symbols even where the study used another organism, and not in the table's order.

Column: 12964_2026_2710_MOESM1_ESM.xlsx-Table_S7-Table_S7_DEGs_in_metastatic_melanoma_cells_obtained_from_PRJEB23709_after_CODEFACs_deconvolution_analysis
Genes (491): A2M, AARSD1, ABI3BP, ACP5, ACTA2, ACY1, ADAM28, ADH1B, AGAP5, AK2, AMY2B, ANKHD1, ANKHD1-EIF4EBP3, AP2M1, APOC1, APOD, ARF5, ARHGDIB, ARL6IP1, ARL6IP4, ARPC3, ARPC4, ATF7, ATP6V0C, ATP6V1F, B3GNT4, BABAM1, BGN, BIVM-ERCC5, BLNK, BLOC1S1, BOLA2, BOLA2B, BRIX1, BSCL2, BTBD1, C1QC, C1S, C3, CALM2, CAPN3, CARD16, CCDC144A, CCL14, CCL3, CCL4, CD37, CD3D, CD3E, CD52, CD68, CD74, CD99, CDK11A, CDK11B, CDK2, CEACAM1, CFAP126, CFH, CFI, CFL1, CHI3L1, CHKB, CKLF, CKMT2, CLEC2B, CLN3, CLN6, CNPY2, COL3A1, COL6A3, COMMD3, COMMD3-BMI1, COMP, COX6A1, COX8A, CRIP1, CSAG1, CSF2RA, CTHRC1, CXCL10, CXCL12, CXCL9, CXCR4, CYBB, CYP51A1, DCN, DCTN6, DDT, DDX47, DES, DHRS4, DHRS7, DIABLO, DPM1, EDF1, EEF1E1, EEF1G, EFEMP1, EID1, EIF2A, EIF3C, EIF4A1, EIF4ENIF1, EIF4G1, ENTPD1, ERAP2, ERCC5, ERLEC1, ETFB, EVI2B, F13A1, FABP4, FABP5, FAM20A, FCER1G, FCGR1A, FCGR2A, FCGR2C, FCGR3A, FKBP11, FKBP1A, FLCN, FLG, FLG2, FNIP1, FRG1, GABARAP, GABARAPL2, GALT, GBP3, GBP5, GIMAP7, GLA, GMFG, GOSR2, GPS2, GPSM2, GRINA, GSTK1, GSTM2, GTF2H2C, H1-2, H1-3, H1-4, H1-5, H2AC11, H2AC12, H2AC13, H2AC14, H2AC15, H2AC16, H2AC17, H2AC20, H2AC21, H2AC4, H2AC6, H2AC7, H2AC8, H2BC11, H2BC12, H2BC13, H2BC14, H2BC15, H2BC17, H2BC18, H2BC21, H2BC3, H2BC5, H2BC9, H3C1, H3C10, H3C11, H3C13, H3C2, H3C3, H3C4, H3C7, H3C8, H4C1, H4C13, H4C2, H4C3, H4C4, H4C5, H4C6, H4C8, HBA2, HBB, HEXA, HLA-B, HLA-DQA1, HLA-DQB1, HLA-DRA, HLA-DRB1, HLA-DRB5, HNRNPA1, HNRNPUL2, HRNR, HSPE1, HTN3, HTR2B, HYPK, IER3IP1, IFI27, IFI30, IFITM1, IFITM3, IFT80, IGLL5, IGSF6, IL10RA, ILK, IRF8, IRF9, ITGAX, ITGB2, ITGB3, JKAMP, KDELR2, KRT1, KRT13, KRT14, KRT5, KRT6C, KRTCAP2, LAPTM5, LCP2, LGALS9, LPAR6, LRRC37A2, LSM7, LUC7L2, LUM, LXN, LYZ, MAGEA12, MAGEA3, MAGEA6, MATR3, MCOLN3, MDH1, MIA, MIA2, MIF, MITD1, MLANA, MRPS24, MS4A6A, MT1X, MXRA5, MYL2, MYL9, MYOT, NAA10, NACA, NBPF10, NBPF26, NBPF8, NDUFA1, NDUFA11, NDUFA13, NDUFA9, NDUFB1, NDUFB8, NDUFV2, NEDD8, NEDD8-MDP1, NGRN, NKTR, NME1, NME1-NME2, NME2, NNMT, NOMO1, NPIPA1, NPIPA5, NPIPB3, NPIPB4, NPIPB5, NPM1, NTAN1, NUP62, OAS1, OAZ1, OR2A1, OR2A42, OR2A7, OS9, PA2G4, PARP4, PCBP1, PEDS1-UBE2V1, PET100, PEX19, PFKFB2, PGAM2, PHB1, PIGY, PILRB, PLA2G2A, POLR2J3, POMZP3, POSTN, PPIA, PPP2CA, PRAME, PRB2, PRB3, PRB4, PRDX2, PRELID1, PRG4, PRH1, PRH2, PRKAG1, PRKAR1A, PRPF6, PRR13, PSMA1, PSMA2, PSMA3, PSMA6, PSMC2, PSMD2, PTPRC, PYURF, RAPGEF6, RBM34, RBP1, RDH5, REPIN1, RMDN1, RNASE1, RNASEH2A, RNASEK, RNF13, RPGR, RPL11, RPL12, RPL14, RPL15, RPL17, RPL19, RPL21, RPL23, RPL23A, RPL26, RPL31, RPL32, RPL34, RPL35, RPL35A, RPL36A, RPL36A-HNRNPH2, RPL37A, RPL39, RPL41, RPL5, RPL7, RPL9, RPS10, RPS10-NUDT3, RPS11, RPS15A, RPS20, RPS24, RPS25, RPS26, RPS27, RPS27A, RPS28, RPS29, RPS3A, RPS4X, RPS6, RPS7, RPSA, RPSA2, S100A1, S100A11, S100A8, SAMD9, SARNP, SDHAF2, SDHD, SERF2, SERPING1, SLC25A6, SLC40A1, SLTM, SMARCC2, SMC4, SMIM7, SNURF, SNW1, SNX22, SOX10, SP110, SPDYE1, SPDYE2, SPDYE2B, SPDYE5, SPDYE6, SPECC1L, SPP1, SRP19, SRPX, STATH, STIMATE-MUSTN1, TAP1, TARDBP, TAS2R30, TAS2R31, TAS2R43, TAS2R46, TBC1D3, TBC1D3C, TBC1D3D, TBC1D3E, TBC1D3I, TBC1D3K, TBC1D3L, THOC7, TIA1, TIMP1, TIMP3, TLDC2, TMA7, TMBIM1, TMBIM4, TMEM14B, TMEM176B, TMSB10, TMSB4X, TMX2, TNNT3, TOMM5, TOMM6, TRIM22, TRIM51, TSNAX, TTC14, TTN, TUBA1B, TUBA1C, TUBB3, TXNDC5, TYROBP, U2AF1, UBA52, UBB, UBE2F, UBE2V1, UFC1, URGCP-MRPS24, UTP14A, VCAN, VKORC1, VSIG4, VWF, WDR83OS, WIPF1, WIPI1, WTAP, XBP1, YIPF3, ZBED6, ZCRB1, ZNF117, ZNF253, ZNF28, ZNF419, ZNF506, ZNF512, ZNF551, ZNF552, ZNF587, ZNF587B, ZNF664, ZNF700, ZNF736, ZNF750, ZNF780A, ZNF841, ZNF860, ZNF92, ZNF93, ZNG1A, ZNG1B, ZNG1E
